Gene lists read by software from the paper's tables and supplementary files (Rummagene). Names were converted to human gene symbols, whatever the organism studied; row order is not kept.

Genes (167): AHR AP1S2 AR ARNT ASH2L ASXL1 ATF3 BACH1 BCL3 BMI1 CCND1 CDX2 CEBPB CEBPD CNOT3 CREB1 CREM CRX CTCF CTNNB1 CUX1 DACH1 DCP1A DMRT1 DNAJC2 DROSHA E2F1 E2F4 EED EGR1 ELF1 ELF5 ELK1 EOMES EP300 ERG ESR1 ESR2 ESRRB ETS1 ETS2 EWSR1 EZH2 FLI1 FOXA2 FOXM1 FOXO3 FOXP1 FOXP2 FOXP3 GATA1 GATA2 GATA3 GATA4 GBX2 GFI1B HIF1A HNF4A HOXB4 HOXC9 HOXD13 HSF1 HTT IRF8 JARID2 JUN KDM5A KDM5B KLF1 KLF4 LMO2 LYL1 MECOM MEF2A MEIS1 MITF MTF2 MYB MYBL2 MYC MYCN NANOG NFE2L2 NFIB NOTCH1 NR0B1 NR1H3 NR1I2 NR3C1 NR4A2 NUCKS1 OLIG2 PADI4 PAX3 PAX6 PBX1 PDX1 PHF8 POU3F2 POU5F1 PPARD PPARG PRDM14 PRDM5 RAD21 RBPJ RCOR1 RCOR3 RELA REST RNF2 RUNX1 RUNX2 SALL4 SCLY SETDB1 SIN3A SIN3B SMAD1 SMAD2 SMAD3 SMAD4 SMARCA4 SOX11 SOX17 SOX2 SOX9 SPI1 SREBF1 SREBF2 SRF SRY STAT1 STAT3 STAT4 STAT5A STAT6 SUZ12 TAL1 TBP TBX3 TBX5 TCF3 TCF4 TCF7 TCF7L2 TEAD4 TET1 TFAP2A TFAP2C TFCP2L1 THAP11 TP53 TP63 TRIM28 TTF2 VDR WT1 XRN2 YAP1 YY1 ZFP42 ZFX ZNF217 ZNF281 ZNF322 ZNF652
Column: 7173972.f6.docx-0-Supplementary_Table_6_TF-mRNA_Network
Caption: Supplementary Table 6: TF-mRNA Network  Click here for additional data file

Genes (51): ABI2 ACTR3B AMMECR1 AMY2B ARMCX4 ARPP19 BAZ2A BDKRB2 BICD1 CCNE1 CDK5RAP2 CHAT CLASP1 CLDN8 CNTN6 CSNK2A2 CTBP1 CXXC5 DERL1 DHRS12 DHX40 DLX4 DROSHA EDA GMEB2 GPHB5 HCAR3 KCNH4 LRRC74A M1AP MT1M MTRFR NEB OR4D1 PAFAH2 PDE3A PIK3R6 PRDM10 PUM1 RAB27A RAB37 ROCK1 SCN5A SLX1B SPAG5 TAFA4 TSGA10IP VEZF1 WWOX ZBED5 ZNF331
Column: 7173972.f5.docx-0-Supplementary_Table_5_Random_Forest_Selected_Genes
Caption: Supplementary Table 5: Random Forest Selected Genes  Click here for additional data file

Genes (7): ARPP19 CLASP1 CSNK2A2 CTBP1 CXXC5 MTRFR PUM1
Column: 7173972.f7.docx-0-Supplementary_Table_7_WGCNA_Correlation_Table_0_1_1
Caption: Supplementary Table 7: WGCNA Correlation Table  Click here for additional data file

Paper: PMC8922147
